Paper: PMC9634000 (part 6 of 6)
Gene lists read by software from the paper's tables and supplementary files (Rummagene). Names were converted to human gene symbols, whatever the organism studied; row order is not kept.

Column: Table_1.xlsx-S2-Unnamed_291
Caption: low-risk group ( Figure 6H ). Detailed results of GSVA were listed in the **Data Files S8**  Results of GSVA for high and low-risk groups  Click here for additional data file
Genes (6): NFKBIA, AMFR, TPPP2, JUN, LAPTM5, TNFRSF17

Column: Table_1.xlsx-S2-Unnamed_292
Caption: low-risk group ( Figure 6H ). Detailed results of GSVA were listed in the **Data Files S8**  Results of GSVA for high and low-risk groups  Click here for additional data file
Genes (7): ITGAV, KITLG, NFKBIE, TNFRSF18, H3-3A, ALOX5, LAP3

Column: Table_1.xlsx-S2-Unnamed_293
Caption: low-risk group ( Figure 6H ). Detailed results of GSVA were listed in the **Data Files S8**  Results of GSVA for high and low-risk groups  Click here for additional data file
Genes (7): KL, TNFRSF19, NKG7, MAPK1, IRF5, AIM2, LAIR1

Column: Table_1.xlsx-S2-Unnamed_294
Caption: low-risk group ( Figure 6H ). Detailed results of GSVA were listed in the **Data Files S8**  Results of GSVA for high and low-risk groups  Click here for additional data file
Genes (7): AFF3, TNFRSF1A, NPAT, CCR6, LACRT, LACTB, MAD2L1BP

Column: Table_1.xlsx-S2-Unnamed_295
Caption: low-risk group ( Figure 6H ). Detailed results of GSVA were listed in the **Data Files S8**  Results of GSVA for high and low-risk groups  Click here for additional data file
Genes (7): SLC25A39, IL12B, TNFRSF1B, KYNU, LECT2, OAZ1, ADK

Column: Table_1.xlsx-S2-Unnamed_296
Caption: low-risk group ( Figure 6H ). Detailed results of GSVA were listed in the **Data Files S8**  Results of GSVA for high and low-risk groups  Click here for additional data file
Genes (7): TNFRSF21, KRR1, TLR8, OPHN1, ADCYAP1, LEFTY1, TSPAN5

Column: Table_1.xlsx-S2-Unnamed_297
Caption: low-risk group ( Figure 6H ). Detailed results of GSVA were listed in the **Data Files S8**  Results of GSVA for high and low-risk groups  Click here for additional data file
Genes (7): CBX4, LEFTY2, P2RX5, GNLY, TNFRSF25, KIF21B, ADAM28

Column: Table_1.xlsx-S2-Unnamed_298
Caption: low-risk group ( Figure 6H ). Detailed results of GSVA were listed in the **Data Files S8**  Results of GSVA for high and low-risk groups  Click here for additional data file
Genes (8): LEP, CD81, FARSB, ADAM19, RESF1, TMCC1, P2RX7, TNFRSF4

Column: Table_1.xlsx-S2-Unnamed_299
Caption: low-risk group ( Figure 6H ). Detailed results of GSVA were listed in the **Data Files S8**  Results of GSVA for high and low-risk groups  Click here for additional data file
Genes (8): DENND11, TNFRSF6B, TNFAIP8, MMP9, ACTA2, PARN, EIF2AK2, LHB

Column: Table_1.xlsx-S2-Unnamed_300
Caption: low-risk group ( Figure 6H ). Detailed results of GSVA were listed in the **Data Files S8**  Results of GSVA for high and low-risk groups  Click here for additional data file
Genes (8): ABCA1, TTR, PAX1, RGP1, TNFRSF8, ADGRA2, APOM, LIF

Column: Table_1.xlsx-S2-Unnamed_301
Caption: low-risk group ( Figure 6H ). Detailed results of GSVA were listed in the **Data Files S8**  Results of GSVA for high and low-risk groups  Click here for additional data file
Genes (8): H2AZ2, PAX5, LRSAM1, TNFRSF9, CELF2, GRAMD1C, KIAA0040, CACYBP

Column: Table_1.xlsx-S2-Unnamed_302
Caption: low-risk group ( Figure 6H ). Detailed results of GSVA were listed in the **Data Files S8**  Results of GSVA for high and low-risk groups  Click here for additional data file
Genes (8): TRHR, KRT8, KCNMB1, JPT2, PFKFB4, NOD1, LTA, UBR5

Column: Table_1.xlsx-S2-Unnamed_303
Caption: low-risk group ( Figure 6H ). Detailed results of GSVA were listed in the **Data Files S8**  Results of GSVA for high and low-risk groups  Click here for additional data file
Genes (8): HNRNPA2B1, MAPK8, NPRL3, PGM3, DNAJC10, LTB, KANSL1L, TSHR

Column: Table_1.xlsx-S2-Unnamed_304
Caption: low-risk group ( Figure 6H ). Detailed results of GSVA were listed in the **Data Files S8**  Results of GSVA for high and low-risk groups  Click here for additional data file
Genes (8): HNRNPR, JDP2, ABCB1, RFX1, MAPK3, TUBB3, LTBP1, TBC1D10C

Column: Table_1.xlsx-S2-Unnamed_305
Caption: low-risk group ( Figure 6H ). Detailed results of GSVA were listed in the **Data Files S8**  Results of GSVA for high and low-risk groups  Click here for additional data file
Genes (8): PHKA1, CCDC25, LTBP2, ITGB8, KRR1, VDR, MCTP2, BST2

Column: Table_1.xlsx-S2-Unnamed_306
Caption: low-risk group ( Figure 6H ). Detailed results of GSVA were listed in the **Data Files S8**  Results of GSVA for high and low-risk groups  Click here for additional data file
Genes (8): SRGN, SERPINB9, ITGB2, EIF2AK1, TCTN1, BPHL, LTBP3, VIPR1

Column: Table_1.xlsx-S2-Unnamed_307
Caption: low-risk group ( Figure 6H ). Detailed results of GSVA were listed in the **Data Files S8**  Results of GSVA for high and low-risk groups  Click here for additional data file
Genes (8): NOP16, ITGAX, VIPR2, LTBP4, TIMM21, RAP1GAP2, PLA2G2A, PIM1

Column: Table_1.xlsx-S2-Unnamed_308
Caption: low-risk group ( Figure 6H ). Detailed results of GSVA were listed in the **Data Files S8**  Results of GSVA for high and low-risk groups  Click here for additional data file
Genes (7): MDK, XCR1, ITGAM, FAM216A, PIK3CD, SUMF1, GRN

Column: Table_1.xlsx-S2-Unnamed_309
Caption: low-risk group ( Figure 6H ). Detailed results of GSVA were listed in the **Data Files S8**  Results of GSVA for high and low-risk groups  Click here for additional data file
Genes (5): MIA, EPB42, PIP4K2A, AIMP2, ITGA6

Column: Table_1.xlsx-S2-Unnamed_310
Caption: low-risk group ( Figure 6H ). Detailed results of GSVA were listed in the **Data Files S8**  Results of GSVA for high and low-risk groups  Click here for additional data file
Genes (6): PKP2, LINGO2, MIF, ITGA4, PDGFRA, CD82

Column: Table_1.xlsx-S2-Unnamed_311
Caption: low-risk group ( Figure 6H ). Detailed results of GSVA were listed in the **Data Files S8**  Results of GSVA for high and low-risk groups  Click here for additional data file
Genes (6): PLCG2, MLN, IRF2, GNAI1, LECT2, ERLIN1

Column: Table_1.xlsx-S2-Unnamed_312
Caption: low-risk group ( Figure 6H ). Detailed results of GSVA were listed in the **Data Files S8**  Results of GSVA for high and low-risk groups  Click here for additional data file
Genes (6): CTSS, MSTN, EMC1, WNT5A, IQGAP2, PLEK

Column: Table_1.xlsx-S2-Unnamed_313
Caption: low-risk group ( Figure 6H ). Detailed results of GSVA were listed in the **Data Files S8**  Results of GSVA for high and low-risk groups  Click here for additional data file
Genes (6): NAMPT, MAP1A, PLOD2, IQGAP1, NUP93, FURIN

Column: Table_1.xlsx-S2-Unnamed_314
Caption: low-risk group ( Figure 6H ). Detailed results of GSVA were listed in the **Data Files S8**  Results of GSVA for high and low-risk groups  Click here for additional data file
Genes (6): PLSCR1, INHBB, KHNYN, IL7R, ADAR, NDP

Column: Table_1.xlsx-S2-Unnamed_315
Caption: low-risk group ( Figure 6H ). Detailed results of GSVA were listed in the **Data Files S8**  Results of GSVA for high and low-risk groups  Click here for additional data file
Genes (6): TRANK1, SERPINB7, PNOC, NENF, IL2RG, TYK2

Column: Table_1.xlsx-S2-Unnamed_316
Caption: low-risk group ( Figure 6H ). Detailed results of GSVA were listed in the **Data Files S8**  Results of GSVA for high and low-risk groups  Click here for additional data file
Genes (6): PNLIPRP1, IL23A, NGF, WT1, PRUNE2, NOS2

Column: Table_1.xlsx-S2-Unnamed_317
Caption: low-risk group ( Figure 6H ). Detailed results of GSVA were listed in the **Data Files S8**  Results of GSVA for high and low-risk groups  Click here for additional data file
Genes (6): NMB, POU2AF1, ANKRD12, IL18, LILRA2, TRAF3

Column: Table_1.xlsx-S2-Unnamed_318
Caption: low-risk group ( Figure 6H ). Detailed results of GSVA were listed in the **Data Files S8**  Results of GSVA for high and low-risk groups  Click here for additional data file
Genes (6): VASH1, POU2F1, PRSS50, NODAL, IL13RA1, TPT1

Column: Table_1.xlsx-S2-Unnamed_319
Caption: low-risk group ( Figure 6H ). Detailed results of GSVA were listed in the **Data Files S8**  Results of GSVA for high and low-risk groups  Click here for additional data file
Genes (5): IL10RA, MOB3A, TPM2, PPIC, ESYT2

Column: Table_1.xlsx-S2-Unnamed_320
Caption: low-risk group ( Figure 6H ). Detailed results of GSVA were listed in the **Data Files S8**  Results of GSVA for high and low-risk groups  Click here for additional data file
Genes (6): PARP14, NEO1, PPP1CB, NPFF, IKZF1, RWDD3

Column: Table_1.xlsx-S2-Unnamed_321
Caption: low-risk group ( Figure 6H ). Detailed results of GSVA were listed in the **Data Files S8**  Results of GSVA for high and low-risk groups  Click here for additional data file
Genes (6): NYNRIN, PPP3CC, IFNGR1, NPPA, AHNAK, ZDHHC18

Column: Table_1.xlsx-S2-Unnamed_322
Caption: low-risk group ( Figure 6H ). Detailed results of GSVA were listed in the **Data Files S8**  Results of GSVA for high and low-risk groups  Click here for additional data file
Genes (6): IFIT1, TLR1, NCEH1, NPPB, PRCP, PPP1R3D

Column: Table_1.xlsx-S2-Unnamed_323
Caption: low-risk group ( Figure 6H ). Detailed results of GSVA were listed in the **Data Files S8**  Results of GSVA for high and low-risk groups  Click here for additional data file
Genes (6): CETN3, IFI30, TK2, PRF1, CALCOCO1, NPPC

Column: Table_1.xlsx-S2-Unnamed_324
Caption: low-risk group ( Figure 6H ). Detailed results of GSVA were listed in the **Data Files S8**  Results of GSVA for high and low-risk groups  Click here for additional data file
Genes (6): NPY, RNF213, IFI16, PRDX2, PRKCB, KCNJ2

Column: Table_1.xlsx-S2-Unnamed_325
Caption: low-risk group ( Figure 6H ). Detailed results of GSVA were listed in the **Data Files S8**  Results of GSVA for high and low-risk groups  Click here for additional data file
Genes (6): ID2, PRKCQ, MX2, SH3BP5L, PPM1F, NRG1

Column: Table_1.xlsx-S2-Unnamed_326
Caption: low-risk group ( Figure 6H ). Detailed results of GSVA were listed in the **Data Files S8**  Results of GSVA for high and low-risk groups  Click here for additional data file
Genes (6): ICAM1, FAM171B, FGF2, MAPK6, NR1H4, NRG2

Column: Table_1.xlsx-S2-Unnamed_327
Caption: low-risk group ( Figure 6H ). Detailed results of GSVA were listed in the **Data Files S8**  Results of GSVA for high and low-risk groups  Click here for additional data file
Genes (5): ICA1, MAPK9, RNPEP, NRG3, FGA

Column: Table_1.xlsx-S2-Unnamed_328
Caption: low-risk group ( Figure 6H ). Detailed results of GSVA were listed in the **Data Files S8**  Results of GSVA for high and low-risk groups  Click here for additional data file
Genes (6): NRG4, MNDA, MCTS1, TCF7L2, PSAP, HTR2B

Column: Table_1.xlsx-S2-Unnamed_329
Caption: low-risk group ( Figure 6H ). Detailed results of GSVA were listed in the **Data Files S8**  Results of GSVA for high and low-risk groups  Click here for additional data file
Genes (6): WDR77, MYADM, F2RL1, HSPBAP1, PSMB8, NRTN

Column: Table_1.xlsx-S2-Unnamed_330
Caption: low-risk group ( Figure 6H ). Detailed results of GSVA were listed in the **Data Files S8**  Results of GSVA for high and low-risk groups  Click here for additional data file
Genes (5): HSD17B11, PSMB9, TKFC, NTF3, PCSK1

Column: Table_1.xlsx-S2-Unnamed_331
Caption: low-risk group ( Figure 6H ). Detailed results of GSVA were listed in the **Data Files S8**  Results of GSVA for high and low-risk groups  Click here for additional data file
Genes (6): TFE3, PSMB10, NTF4, APOO, MSR1, HRCT1

Column: Table_1.xlsx-S2-Unnamed_332
Caption: low-risk group ( Figure 6H ). Detailed results of GSVA were listed in the **Data Files S8**  Results of GSVA for high and low-risk groups  Click here for additional data file
Genes (6): RAD50, ERRFI1, HPGDS, PTAFR, NFKBIZ, NTS

Column: Table_1.xlsx-S2-Unnamed_333
Caption: low-risk group ( Figure 6H ). Detailed results of GSVA were listed in the **Data Files S8**  Results of GSVA for high and low-risk groups  Click here for additional data file
Genes (6): HPCAL1, ARID5B, LMBR1, PTGDS, NUDT6, MEGF9

Column: Table_1.xlsx-S2-Unnamed_334
Caption: low-risk group ( Figure 6H ). Detailed results of GSVA were listed in the **Data Files S8**  Results of GSVA for high and low-risk groups  Click here for additional data file
Genes (6): PGAM1, HLA-DRB4, OGN, PTGER4, NUDT15, EPPIN

Column: Table_1.xlsx-S2-Unnamed_335
Caption: low-risk group ( Figure 6H ). Detailed results of GSVA were listed in the **Data Files S8**  Results of GSVA for high and low-risk groups  Click here for additional data file
Genes (6): PTPN1, GPX1, OSGIN1, SRC, ISCU, HLA-DRB1

Column: Table_1.xlsx-S2-Unnamed_336
Caption: low-risk group ( Figure 6H ). Detailed results of GSVA were listed in the **Data Files S8**  Results of GSVA for high and low-risk groups  Click here for additional data file
Genes (6): OSM, MPO, NHP2, TLR1, PTPN6, HLA-DQB1

Column: Table_1.xlsx-S2-Unnamed_337
Caption: low-risk group ( Figure 6H ). Detailed results of GSVA were listed in the **Data Files S8**  Results of GSVA for high and low-risk groups  Click here for additional data file
Genes (6): HLA-DQA1, PTPN7, NUP58, OSTN, XPO6, ELAVL1

Column: Table_1.xlsx-S2-Unnamed_338
Caption: low-risk group ( Figure 6H ). Detailed results of GSVA were listed in the **Data Files S8**  Results of GSVA for high and low-risk groups  Click here for additional data file
Genes (5): EXOSC8, PTPN12, OXT, HLA-DOA, ROBO3

Column: Table_1.xlsx-S2-Unnamed_339
Caption: low-risk group ( Figure 6H ). Detailed results of GSVA were listed in the **Data Files S8**  Results of GSVA for high and low-risk groups  Click here for additional data file
Genes (5): SP1, HLA-DMA, PTPRC, NUPR1, NATD1

Column: Table_1.xlsx-S2-Unnamed_340
Caption: low-risk group ( Figure 6H ). Detailed results of GSVA were listed in the **Data Files S8**  Results of GSVA for high and low-risk groups  Click here for additional data file
Genes (6): SOD1, HK2, MRNIP, PTPRCAP, PDGFA, SESN1

Column: Table_1.xlsx-S2-Unnamed_341
Caption: low-risk group ( Figure 6H ). Detailed results of GSVA were listed in the **Data Files S8**  Results of GSVA for high and low-risk groups  Click here for additional data file
Genes (6): TMEM121B, HIF1A, PDGFB, PTPRF, NUP85, PDF

Column: Table_1.xlsx-S2-Unnamed_342
Caption: low-risk group ( Figure 6H ). Detailed results of GSVA were listed in the **Data Files S8**  Results of GSVA for high and low-risk groups  Click here for additional data file
Genes (6): ABCD4, GSDME, PDGFC, CPQ, DLL4, HHEX

Column: Table_1.xlsx-S2-Unnamed_343
Caption: low-risk group ( Figure 6H ). Detailed results of GSVA were listed in the **Data Files S8**  Results of GSVA for high and low-risk groups  Click here for additional data file
Genes (6): ECD, ADGRE2, PDGFD, ACCS, PYCR1, HDGFL3

Column: Table_1.xlsx-S2-Unnamed_344
Caption: low-risk group ( Figure 6H ). Detailed results of GSVA were listed in the **Data Files S8**  Results of GSVA for high and low-risk groups  Click here for additional data file
Genes (5): PDGFRA, SLC11A1, KDM5B, LOC102724813, PYGB

Column: Table_1.xlsx-S2-Unnamed_345
Caption: low-risk group ( Figure 6H ). Detailed results of GSVA were listed in the **Data Files S8**  Results of GSVA for high and low-risk groups  Click here for additional data file
Genes (5): PNRC1, PDGFRB, RAB2A, HCLS1, DMBT1

Column: Table_1.xlsx-S2-Unnamed_346
Caption: low-risk group ( Figure 6H ). Detailed results of GSVA were listed in the **Data Files S8**  Results of GSVA for high and low-risk groups  Click here for additional data file
Genes (5): RAB3IL1, STING1, RAB11FIP2, HCK, PDGFRL

Column: Table_1.xlsx-S2-Unnamed_347
Caption: low-risk group ( Figure 6H ). Detailed results of GSVA were listed in the **Data Files S8**  Results of GSVA for high and low-risk groups  Click here for additional data file
Genes (6): PDYN, SKIC2, SQOR, RAC1, HACD1, RPP40

Column: Table_1.xlsx-S2-Unnamed_348
Caption: low-risk group ( Figure 6H ). Detailed results of GSVA were listed in the **Data Files S8**  Results of GSVA for high and low-risk groups  Click here for additional data file
Genes (5): SEMG2, MACROH2A1, PENK, RAC2, VTA1

Column: Table_1.xlsx-S2-Unnamed_349
Caption: low-risk group ( Figure 6H ). Detailed results of GSVA were listed in the **Data Files S8**  Results of GSVA for high and low-risk groups  Click here for additional data file
Genes (5): PF4, MSMO1, LTA, PLAAT4, H2AZ2

Column: Table_1.xlsx-S2-Unnamed_350
Caption: low-risk group ( Figure 6H ). Detailed results of GSVA were listed in the **Data Files S8**  Results of GSVA for high and low-risk groups  Click here for additional data file
Genes (5): GSDME, PF4V1, DES, RASA2, NPTN

Column: Table_1.xlsx-S2-Unnamed_351
Caption: low-risk group ( Figure 6H ). Detailed results of GSVA were listed in the **Data Files S8**  Results of GSVA for high and low-risk groups  Click here for additional data file
Genes (5): GSAP, PGF, PDZRN3, DCK, RELB

Column: Table_1.xlsx-S2-Unnamed_352
Caption: low-risk group ( Figure 6H ). Detailed results of GSVA were listed in the **Data Files S8**  Results of GSVA for high and low-risk groups  Click here for additional data file
Genes (5): DAXX, GRK3, RFX5, PLAU, SESN2

Column: Table_1.xlsx-S2-Unnamed_353
Caption: low-risk group ( Figure 6H ). Detailed results of GSVA were listed in the **Data Files S8**  Results of GSVA for high and low-risk groups  Click here for additional data file
Genes (5): TRA2B, GRB2, PMCH, RGS10, TNFRSF10A

Column: Table_1.xlsx-S2-Unnamed_354
Caption: low-risk group ( Figure 6H ). Detailed results of GSVA were listed in the **Data Files S8**  Results of GSVA for high and low-risk groups  Click here for additional data file
Genes (5): SRSF2, RGS13, TNFRSF10B, GPX1, PNOC

Column: Table_1.xlsx-S2-Unnamed_355
Caption: low-risk group ( Figure 6H ). Detailed results of GSVA were listed in the **Data Files S8**  Results of GSVA for high and low-risk groups  Click here for additional data file
Genes (5): GPSM3, RNASE6, POMC, SLC35E2B, EED

Column: Table_1.xlsx-S2-Unnamed_356
Caption: low-risk group ( Figure 6H ). Detailed results of GSVA were listed in the **Data Files S8**  Results of GSVA for high and low-risk groups  Click here for additional data file
Genes (5): RPL23A, CCL4, PPBP, SMC2, GPR34

Column: Table_1.xlsx-S2-Unnamed_359
Caption: low-risk group ( Figure 6H ). Detailed results of GSVA were listed in the **Data Files S8**  Results of GSVA for high and low-risk groups  Click here for additional data file
Genes (5): PLK4, PPY, GNPTAB, RPS6KA3, APOBEC3H

Column: Table_1.xlsx-S2-Unnamed_360
Caption: low-risk group ( Figure 6H ). Detailed results of GSVA were listed in the **Data Files S8**  Results of GSVA for high and low-risk groups  Click here for additional data file
Genes (5): RPS28, ELOC, TMPRSS6, GNA13, PRL

Column: Table_1.xlsx-S2-Unnamed_361
Caption: low-risk group ( Figure 6H ). Detailed results of GSVA were listed in the **Data Files S8**  Results of GSVA for high and low-risk groups  Click here for additional data file
Genes (5): RTN2, PRLH, GLUL, SPINK5, DYNLT1

Column: Table_1.xlsx-S2-Unnamed_362
Caption: low-risk group ( Figure 6H ). Detailed results of GSVA were listed in the **Data Files S8**  Results of GSVA for high and low-risk groups  Click here for additional data file
Genes (5): TIMM50, MARCO, PROK1, MSMO1, GLUD1

Column: Table_1.xlsx-S2-Unnamed_363
Caption: low-risk group ( Figure 6H ). Detailed results of GSVA were listed in the **Data Files S8**  Results of GSVA for high and low-risk groups  Click here for additional data file
Genes (5): GLRX, PROK2, SCP2, TSC22D1, BECN1

Column: Table_1.xlsx-S2-Unnamed_364
Caption: low-risk group ( Figure 6H ). Detailed results of GSVA were listed in the **Data Files S8**  Results of GSVA for high and low-risk groups  Click here for additional data file
Genes (5): PSPN, CCL2, TUBA4A, TNFSF11, GLIPR1

Column: Table_1.xlsx-S2-Unnamed_365
Caption: low-risk group ( Figure 6H ). Detailed results of GSVA were listed in the **Data Files S8**  Results of GSVA for high and low-risk groups  Click here for additional data file
Genes (5): CCL5, KNG1, PTH, GLRX3, GLA

Column: Table_1.xlsx-S2-Unnamed_366
Caption: low-risk group ( Figure 6H ). Detailed results of GSVA were listed in the **Data Files S8**  Results of GSVA for high and low-risk groups  Click here for additional data file
Genes (5): PTH2, CMPK1, GJB2, CCL8, CSK

Column: Table_1.xlsx-S2-Unnamed_367
Caption: low-risk group ( Figure 6H ). Detailed results of GSVA were listed in the **Data Files S8**  Results of GSVA for high and low-risk groups  Click here for additional data file
Genes (5): PTHLH, EZR, CCL13, GIMAP4, KLRK1

Column: Table_1.xlsx-S2-Unnamed_368
Caption: low-risk group ( Figure 6H ). Detailed results of GSVA were listed in the **Data Files S8**  Results of GSVA for high and low-risk groups  Click here for additional data file
Genes (5): GIMAP2, ZNF106, PTN, CCL18, KCNH2

Column: Table_1.xlsx-S2-Unnamed_369
Caption: low-risk group ( Figure 6H ). Detailed results of GSVA were listed in the **Data Files S8**  Results of GSVA for high and low-risk groups  Click here for additional data file
Genes (5): GFRA3, JUND, PYY, ZBTB17, CCL19

Column: Table_1.xlsx-S2-Unnamed_370
Caption: low-risk group ( Figure 6H ). Detailed results of GSVA were listed in the **Data Files S8**  Results of GSVA for high and low-risk groups  Click here for additional data file
Genes (5): JAK1, QRFP, ZKSCAN1, GFPT2, CCL23

Column: Table_1.xlsx-S6-univariate_Cox_regression
Caption: low-risk group ( Figure 6H ). Detailed results of GSVA were listed in the **Data Files S8**  Results of GSVA for high and low-risk groups  Click here for additional data file
Genes (255): VCAM1, CD74, SPN, LSP1, CD86, AOAH, RUFY4, IL21R, PSTPIP1, FLT3LG, SLA2, PLAC8, LILRB4, BTK, RGS1, CALHM6, APOC1, SLAMF1, RENBP, CD2, P2RY10, CORO1A, POU2AF1, SLC15A3, ABI3, DOK2, SP140, ICAM3, SELL, AGAP2, ACKR1, MYO1F, MAP4K1, CA9, S1PR4, CD3G, PPP1R16B, PLEKHO1, SNX20, TIPE2, CTLA4, MS4A7, CD52, GLIPR2, CD27, RASAL3, CD5, GIMAP7, ZAP70, APOBEC3G, LAPTM5, ITK, TNFSF13B, PLAAT4, IL10RA, SELPLG, LY86, SEMA3A, CXCR6, ITGAL, IL2RG, IL18BP, FASLG, CD48, KIRREL1, CKB, PTPN22, GNGT2, IFNG, P2RY8, CXCR3, FGD2, IL34, CYTIP, TNFRSF9, SLAMF6, KLHL6, RASGRP2, CD84, FOXP3, CD3E, CD79A, PIK3R6, APOBR, GZMH, GPR171, FOLR2, CELF2, PRKCB, TBX21, CEACAM21, PIM2, NCKAP1L, CD247, CLEC12A, FBXO6, TREM2, RIPOR2, CD6, PTPN7, MFNG, FKBP10, TBC1D10C, SBK1, UBASH3A, NCOR2, FGD3, PIK3AP1, P2RY13, GIMAP1, RNASE6, SASH3, PTPRC, ARHGAP30, PLA2G7, TIGIT, CIMAP1B, WAS, TMEM273, TRAT1, ARHGAP15, MZB1, CXCL8, PLA2G2D, MPEG1, IRAG2, GIMAP4, CCR7, LAG3, SEPTIN1, CST7, TNFRSF1B, MS4A1, CCR2, BIN2, CD200R1, LGALS9, CD1E, GPR65, HLA-DMB, HLA-DQA1, CD4, IL16, ARHGAP9, TPPP3, RCSD1, CHIT1, IL18RAP, TMC8, GZMK, CLEC4A, C16orf54, CCL22, ULBP3, APOBEC3H, KLRB1, ZNF683, EVI2A, RHOH, FUT7, PDCD1, GAB3, JAK3, CD8A, HCST, VTCN1, GNG8, CD3D, PILRA, CX3CL1, MYO1G, CD38, ADA2, BATF, FAM78A, HCLS1, LYZ, CLEC2D, LIF, FGL2, IFI35, IL17RB, SIT1, GPR183, EOMES, TYROBP, IGSF6, HLA-DRB1, C1orf54, CD244, SH2D1A, NKG7, JCHAIN, ACAP1, CCR5, CLEC10A, IKZF3, ARSJ, LCK, FCMR, HLA-DPA1, ELMO1, SLA, LST1, SIRPG, CD1C, ITM2A, EVI2B, HLA-DQB1, IL12RB1, CD53, APOBEC3D, CSF2RA, MS4A6A, LRP4, CD8B, AIF1, GPR174, SCIMP, CD96, NFAM1, CD37, PTGDS, SDS, SELP, ISG20, HAVCR2, HLA-DRA, CRTAM, JAML, AKNA, CD79B, CH25H, FERMT3, CD19, RAB33A, CYP4B1, LGALS2, HCK, PYHIN1, CCL5, HLA-DPB1, ETV7, RAMP3, IKZF1, GRAP2, NLRC3, ICOS, CD7, GZMM, S100B, IGFLR1, CCL19, CD300LF, GMFG

Column: Table_1.xlsx-S6-LASSO
Caption: low-risk group ( Figure 6H ). Detailed results of GSVA were listed in the **Data Files S8**  Results of GSVA for high and low-risk groups  Click here for additional data file
Genes (17): BIN2, ISG20, CX3CL1, CCL22, IL17RB, GLIPR2, FKBP10, VTCN1, CKB, SDS, CXCL8, CA9, GNG8, SBK1, S1PR4, AKNA, CH25H

Column: Table_1.xlsx-S6-multivariate_Cox_regression
Caption: low-risk group ( Figure 6H ). Detailed results of GSVA were listed in the **Data Files S8**  Results of GSVA for high and low-risk groups  Click here for additional data file
Genes (8): FKBP10, CA9, CKB, GLIPR2, VTCN1, SDS, S1PR4, ISG20
